Source: Rummagene, which extracts columns of genes from supplementary tables. Genes are given as human symbols even where the study used another organism, and not in the table's order.

Genes (1226): ELF4, ZNF181, RAX2, TLX2, EN2, RAD51, SNAI1, NKX3-1, ZIM2, KLF11, FOXA2, ESRRG, MAFA, ZNF260, DAXX, ZNF585A, ZNF502, HNF4G, ZNF398, ID4, ZNF771, ZNF148, UBN1, ETS1, PRKDC, NR3C1, CEBPZ, HMGN3, BCL3, ZNF513, JMJD6, ZNF485, GCM2, FOXN3, ZNF454, PAX8, TCF21, NFE2, TFAP2D, ZNF530, FOXL1, ZNF318, NEUROD2, CREB3L4, GMEB1, ZNF335, ZNF442, PAX5, EGR4, ZMIZ1, CLOCK, SIX5, SIX4, ISL2, HSFY1, RELB, FOXP1, ZFP41, NFATC4, SALL4, MTA1, NELFA, GSX2, ONECUT3, FOXF1, TCF7L1, JUNB, STAT1, TEF, ZFP28, EZH1, CHD8, FOXM1, TAF3, KDM4B, ZNF311, ZHX1, SND1, MYB, MESP2, GTF3A, HOXD4, ZNF597, NSD2, HOXA9, SPZ1, HOXA2, AHR, ZNF891, ZNF524, ELL2, NCOA1, IRX5, ZC3H8, ZNF177, TFDP1, KLF16, ZNF200, KLF13, ZNF282, HINFP, MECP2, ZNF483, MYRF, CDX1, POU6F1, KLF4, ZNF655, ASXL1, KDM2B, BMPR1A, RHOXF1, FEZF1, PHF19, ID2, SP1, ZNF674, STAT2, ZIM3, MLLT1, FEV, SSRP1, ZNF487, MIER1, ATF6, REST, ZMYND11, MEIS3, IRF9, MEOX1, HOXD12, E2F8, KDM5A, BRD4, PBX2, ZNF785, IRF8, ZNF823, ZNF433, RAD21, ZC3H11A, ZNF561, ZNF71, JDP2, ZNF143, ZNF202, SHOX, ZFP3, MAML3, STAT6, TBP, ZNF248, NFRKB, ZBTB43, ZNF627, MZF1, CBX2, SIX2, FOXL2, MYC, RELA, BSX, ZNF616, PBX3, NCOA2, ZNF880, PAX1, HOXC11, HBP1, VENTX, ZNF662, TGIF2LX, BRD1, NFYC, NKX2-8, ZFHX3, LIN28B, INSM1, MYBL2, TFEB, EOMES, ETV2, HOXA13, HOXB4, FOXI1, FOXJ2, TFCP2, GRHL2, ZNF322, TWIST2, GSC, POU4F3, CEBPE, ZNF174, ZNF135, SP9, CDC5L, ZNF562, GATA5, ZNF808, OCA2, BPTF, NR2F1, HOXB5, ZBTB7B, ZBTB18, ZNF713, HEY1, DLX6, RCOR1, DLX2, HNF4A, KMT2A, MEF2D, ZNF439, PLAGL1, FOXN4, KDM4A, ZNF85, SOX3, ZNF620, CDK6, ELF1, HNF1B, CENPB, LHX6, ESRRB, MNX1, SOX5, ASCL2, ZNF573, FIGLA, PKNOX2, DBP, ZNF441, ZNF296, ASH2L, NFAT5, LHX1, ZBTB49, ZNF16, BCL6, ZNF737, ZNF24, HSF4, ZNF92, BHLHE41, KDM1A, NRL, PATZ1, ZNF777, HMX2, NCOR2, KLF15, PTF1A, PAX9, ZNF182, LIN54, ATF1, TBX4, ZNF175, E4F1, NKX6-1, EBF1, RHOXF2, MTF1, CEBPG, ZNF641, DMRTC2, ZNF440, ZNF23, ZNF180, ZSCAN1, SMAD3, GTF2F1, ZNF7, ZNF140, RARA, CSNK2A1, NR2F6, ZNF281, ZNF704, MGA, KLF2, KLF6, MAZ, ZNF496, DEK, ZNF3, PITX1, ZNF549, GCM1, CREB3L2, ESX1, POU5F1B, ZNF790, ZNF660, TERF1, CHD7, ZNF383, ZNF791, FOXD1, ZNF84, HSF5, RREB1, SIN3A, DMBX1, CDK7, HSF2, SOX6, ZBTB45, GFI1, HOXD10, POU4F2, PAX3, SOX14, CBX1, ARNT, BBX, NRF1, ZNF75D, HHEX, DMRT2, FOSL1, FERD3L, NBN, BMI1, VSX1, GSC2, RORC, E2F4, HDAC3, PBX4, HOXB6, NR1H4, ZNF669, PRDM4, TRIM22, ZNF331, ZNF136, ZNF287, OLIG2, SOX8, ZNF197, MAFG, ZNF479, MSC, NR1H3, RNF2, OVOL2, KLF12, RFX2, THAP12, GLI2, TFAP2B, MEF2C, KDM4C, FOSL2, CRX, FOXR1, POU3F1, ZBTB48, GABPA, STAG1, DLX4, NR3C2, NR5A1, NFKB2, NR2C2, ZIC3, HOXA4, NKX2-1, DNMT3B, NEUROD1, LDB1, NKX6-3, OVOL1, ZNF114, HES7, EVX1, ZNF133, ZNF250, SKOR1, ZNF684, FOXK1, SOX10, SMC1A, ZNF34, SETDB1, CEBPA, ZNF619, TAF1, FOXC2, FOXD2, ZNF37A, ZBTB7C, ZNF132, SOX30, RXRA, PHF1, ZNF749, IRX1, ZSCAN31, ARX, BARHL1, HDAC1, EMX2, GTF2B, HCFC1, ZNF768, ZNF695, PITX2, ZNF789, ZNF468, ZNF484, NR1H2, ZSCAN30, TBXT, PRDM6, ZNF443, SMARCB1, RUNX1T1, ZNF224, CEBPB, CREB1, CXXC5, BCL6B, ZNF736, SOX18, MEOX2, ZNF701, MYBL1, KLF9, ZNF547, NFYA, TRIM24, BARX1, ZNF595, GATA1, FUBP1, ZBTB17, NME2, RFX1, YBX1, DRGX, SOX4, TFAP4, LHX3, ZNF425, ZSCAN29, SUZ12, ZNF639, SP4, ZNF594, ZNF816, VDR, HESX1, TCFL5, ZNF564, ZNF337, SP3, ZSCAN16, ZNF329, ZNF525, POU3F2, FOXN2, ZIK1, ZNF396, BRD3, ZNF317, PRDM14, USP7, ATF4, ZNF449, BCOR, ZNF263, DDX20, ZNF385D, POU2F2, SP2, ZNF875, ZFP36, ZNF711, EN1, ZFP69B, ZNF302, TGIF1, ZNF681, ZNF334, ETS2, TGIF2, ZNF32, HOXD9, TFCP2L1, ZNF283, RFX7, POU4F1, DLX5, GATA6, THRA, NPAS2, JMJD1C, SMARCA4, ERG, BATF, SP8, ZEB2, RARG, TCF25, ZNF626, ZNF445, ETV4, OSR2, DUXA, NRIP1, EZH2, CDX2, TIGD1, CCNT2, LCORL, GTF3C2, ZNF10, SMAD4, ZNF555, ZNF12, ZNF667, DNMT1, DPF2, KDM5B, MED1, PLAGL2, ZNF350, TCF12, HOXD11, FOXA1, NR4A1, SOX21, TCF4, FOXO6, MAFK, NHLH2, TLE3, ZSCAN23, PHF8, LHX2, ZFHX2, TBX20, ELF3, ZNF257, GBX2, PDX1, LBX2, PIAS1, UNCX, DMRT3, KLF10, DLX1, HNF1A, EHF, ZIC1, ZNF45, HIVEP1, SREBF2, ZSCAN5A, HOXB8, TBX18, ZNF652, FOXG1, IRF6, SOX15, HIF1A, ZNF146, MIXL1, IRF4, PBX1, ZNF565, MTA2, GLIS2, ZNF613, HMBOX1, ZNF217, TP63, SCRT2, ZNF780A, BACH1, ZNF501, BRCA1, EED, ZIC4, FOXA3, ZIC5, XBP1, ZNF682, NKX6-2, ZNF529, ATOH7, NCOA3, ZNF324B, ELK4, ARID3B, ZNF782, ZNF776, ZNF653, NHLH1, HOXB13, ZNF410, TCF7L2, ZNF274, TAF7, ATF7, PPARD, ZNF786, ZNF232, NIPBL, ZNF394, RORB, ZKSCAN2, SIRT6, ZNF141, GLI3, GLI4, ZNF418, SNAI3, ZNF79, KLF3, NR2E3, POU2F3, ONECUT2, GLI1, RUNX3, ZNF765, ZFP90, NKX2-3, ZNF423, POU6F2, CREB3, NFIL3, TP53, NR1D1, ZNF284, CTBP1, HLF, ZNF584, ZNF419, DPRX, VSX2, BCLAF1, CREB3L1, TBR1, NFIB, ZSCAN22, GLIS3, BACH2, HIC2, HOXC10, ELF2, ZNF543, TBX6, MAF, NONO, IRF3, TBX1, ZNF212, CBFA2T2, ZNF671, BCL11A, DMRTA2, PROP1, ZNF214, POU3F3, JUN, GATAD1, KLF5, ZIC2, SMC3, RBPJ, CTBP2, ZFP14, FOSB, ZNF382, ZBTB2, HES6, PROX1, HES5, HEXIM1, NKX2-5, ZSCAN5C, ZNF793, LBX1, CREBBP, ZNF879, CBFB, NFKB1, EP300, MEIS1, ZNF18, EGLN2, ZNF730, MAFF, NEUROG1, TGIF2LY, ZNF770, TCF7, SIX3, IKZF3, SOX2, ZNF157, ZNF708, ALX1, HOXA7, MEIS2, ZBTB4, PKNOX1, ZFP57, FOXC1, ARNT2, PHOX2A, EGR1, KLF14, FOXD3, HOXA11, ZBTB12, ZZZ3, MBD3, RFX4, CXXC1, ZNF41, ZNF677, ELF5, TLX3, HOXC6, YAP1, ZNF211, SNAI2, HOXB2, ZBTB26, CPEB1, SMARCA5, KLF1, ZNF345, TERF2, RARB, SHOX2, ZSCAN4, ZNF225, GATA2, POU3F4, ZNF436, HOXB7, HDAC2, ZNF821, ZNF90, ZNF33A, ARID1B, ZNF778, MLXIPL, ZNF81, ZNF490, OTX2, GSPT2, SIN3B, THAP11, NFIC, RORA, MXI1, ANHX, ZBTB32, E2F3, ZNF558, MNT, OLIG3, KLF8, ZNF213, CRY1, KDM6B, MEF2A, PLAG1, POU2F1, TBX19, SAP30, E2F2, ZNF764, OTX1, HOXD13, ZNF486, ARID2, CTCFL, TBX2, BHLHE23, TCF3, FOXO1, ZNF74, NOBOX, BHLHA15, GSX1, CDK9, ZNF264, RB1, ZFP1, CHD1, ATOH1, SIX6, ZBTB37, OSER1, BRD2, PRDM1, FOXF2, NFIX, EPAS1, CEBPD, ZNF589, NFE2L1, MITF, ETV6, ZNF506, ISX, BMAL1, ZNF280A, ZNF614, E2F5, ZNF528, ZBTB14, IRF5, AIRE, PURA, THAP1, SMARCA1, LHX4, NFYB, IRF1, ZBTB22, TBX5, ZNF692, ZNF792, ETV7, E2F7, ZNF384, GLIS1, NR1D2, CUX2, YY1, HDGF, ZNF69, NOTO, E2F1, CDK8, MLXIP, TEAD4, LYL1, PRRX2, HMX1, ZNF169, EMX1, ZNF22, HSF1, STAT3, ZFP64, SOX7, ZNF416, GMEB2, PRRX1, CHD2, PCGF2, TFEC, MTA3, MAFB, ZNF596, FOXB1, MSANTD3, ZNF846, IRX2, UBTF, SOX12, ZNF707, ZBED1, ZNF621, BHLHE22, ZNF300, ZNF44, TEAD1, ZNF554, IRX3, PML, BAHD1, LMX1B, GFI1B, ZNF276, ZKSCAN3, NFIA, STAT4, ZNF550, ADNP, POU5F1, NR5A2, SFMBT1, DDIT3, ZNF25, CXXC4, HAND2, ALX4, NFE2L2, ZNF222, ATF6B, MSX2, FANCL, HOXD3, TBX15, ZNF467, ZNF519, NR0B1, NKX3-2, ZNF552, ZNF417, EGR3, SOX17, RUNX2, GATA3, PPARA, MYNN, TBL1X, TAL1, ARGFX, DDX5, EGR2, ALX3, SIX1, ZBTB20, ZNF415, ZNF324, HOXD1, ZEB1, ZNF429, IKZF1, SOX13, NEUROG2, TBX21, ZNF207, ZNF341, ZNF534, ZBTB33, NFATC1, VAX1, ZKSCAN1, BARX2, CREM, CTNNB1, ZNF285, MYOD1, MSX1, ZNF184, GATA4, HMGA1, MYF6, SPIB, TFAP2E, HOXB3, FOS, CREB5, ZNF273, BCL11B, SCRT1, VEZF1, POU1F1, NR1I3, ZNF154, SOX11, NANOG, FOXR2, ZNF30, ZBTB7A, YY2, TARDBP, AFF4, XPA, BATF3, SPI1, HES2, ZNF644, ESR1, ZNF766, ZNF35, ZNF571, ZNF77, PAX4, CSHL1, FOXO3, JUND, NFATC3, MYOG, ISL1, ZNF354B, PAX7, ZNF98, ZNF19, ZNF805, FOXJ3, TFE3, ELK3, NOTCH1, SRF, TP73, ZNF787, ZNF304, ZNF705G, HOXA5, MBD2, ESR2, MESP1, THRB, ZBTB11, MECOM, HOXD8, MYCN, HOXA1, ZNF75A, UBP1, SOX1, PRDM9, ARRB1, ZBTB6, MSGN1, NFATC2, NR1I2, LHX8, RXRB, ARID3A, HOXC12, ZNF716, ZNF2, PGR, STAT5B, ZNF93, VAX2, TEAD2, HOXA10, RUNX1, E2F6, IRF2, ZNF610, RFX5, KLF17, ESRRA, ASCL1, USF1, SMARCC1, ZNF740, RBBP5, ZNF100, ZNF205, MBNL2, SKOR2, ZNF480, RAX, GLYR1, CTCF, DUX4, ETV5, ZNF587, ZNF557, NR4A2, DPF1, LHX5, ZNF333, MEF2B, ZNF714, STAT5A, ZNF540, ZNF675, ZNF223, PAX2, LMX1A, WT1, BARHL2, ZNF691, ZFP82, GBX1, GRHL1, HOXC13, ZNF343, NKX2-2, ZNF783, DMRTA1, ATF2, ZNF563, ZNF26, ZNF492, HEY2, FOXK2, SMAD1, REL, ZNF444, ZNF33B, ZNF570, PHOX2B, HOXC8, ZBTB42, ZNF189, USF2, PPARG, ONECUT1, ZNF582, ZNF124, DMRT1, SMAD5, TBX3, FOXH1, OSR1, TFAP2A, CDX4, HES1, ZNF566, MLX, HOXA6, ZNF567, ZNF235, SPDEF, SREBF1, ZNF432, ZNF354C, ZNF784, LEF1, ZNF8, NR6A1, JARID2, ZNF799, HOXC4, ZNF548, TET1, MED26, CUX1, FOXP2, TLX1, TBL1XR1, ZNF586, HIVEP2, ID3, ZNF580, HOXB1, FOXQ1, SRY, HSFY2, ZNF267, ARID5B, ZNF615, ERF, ZNF17, ZNF460, ATF3, FLII, SMAD2, BHLHE40, AR, NR2E1, FOXO4, FOXE1, ZNF101, ZFP69, ZNF76, HMGA2, PITX3, ZNF611, FLI1, FOXP3, RFX3, LHX9, ZNF430, ZNF605, OLIG1, ZNF750, HIC1, ZNF219, TWIST1, SPIC, PAX6, KLF7, NR2C1, TFAP2C, HOXB9, ZHX2, ZKSCAN7, EVX2, SOHLH2, ZFP42, ZSCAN9, TOP1, SMARCC2, ETV1, LMO2, ZNF680, ZNF574, ZNF354A, ZBTB44, ZNF774, ZFX, SOX9, RBAK, TRIM28, HLTF, HOMEZ, RXRG, MTF2, HMX3, DIDO1, ZNF254, ZNF649, DLX3, ZNF860, ZKSCAN5, HOXC9, ZNF134, ELK1, HDX, ZNF266, ZNF320, NR4A3, HAND1, MAX, IRF7, ZNF28, NR2F2, ETV3, TEAD3, ZNF121, CBX3, ZNF527, ZNF431
Column: 13059_2020_1996_MOESM6_ESM.xlsx-TF_annotation-tf_gene_name
Caption: such as length and GC content and respective TFs are provided in Additional file **6**  Additional file 6. Annotation of TFs and motifs

Genes (1059): ZNF383, HOXB1, GSX1, MYB, BCL11B, ZNF345, ZNF705G, LHX9, LHX4, ETV7, ZNF860, HOXA13, MZF1, ZNF555, ATOH7, POU4F1, ZNF329, NANOG, ZFP82, MAFB, SPI1, SIX5, ZNF276, PAX4, FOXL2, ZNF620, MAFA, HOXB2, HEY2, EMX1, ZNF10, ZFP3, ZNF431, BCL6, ZNF284, WT1, BPTF, NFATC2, ZNF776, ZNF213, HOXD13, LEF1, ZBTB17, NR2F2, ZNF764, TBX2, FOXN2, ZNF146, OSR1, ZNF324, ZNF28, ZNF619, AIRE, NFE2L1, ZFP90, ZNF311, DLX5, ZNF34, ZNF467, ZNF432, ZNF519, HSF2, BSX, TCF7, LBX1, SOHLH2, ARNT, ZNF263, ZNF573, CXXC5, ZNF98, ZNF69, PHOX2B, IRX5, ZNF337, ZEB1, ZNF547, ZNF26, TEAD2, FOXD3, ZNF331, HOXB6, DLX4, JDP2, ZNF808, IRF4, FIGLA, ZNF713, EGR3, NR6A1, ESRRA, CREB3L1, HOXA7, FOXK2, RARB, RBAK, HOXC10, FOXJ2, PAX8, TFCP2L1, GRHL2, FOS, TCF4, FOXJ3, ZNF524, FOXC2, ZNF740, TBX15, BACH1, TFE3, NR1D2, TCF7L2, ZNF506, KLF11, VENTX, ZNF232, NFIX, NFKB1, ZNF134, ZNF283, TFAP2B, ID4, VAX1, HIVEP2, SPDEF, MYF6, ZFP69, ZNF492, THAP12, ZNF282, KLF5, ZNF71, ZBTB26, ETV2, PRDM6, ZNF148, TBX4, OTX2, HOXD4, TBXT, HES5, NFKB2, CTCFL, DPRX, ZNF287, ZNF74, DMRTC2, ZNF454, NKX6-1, ZIC4, ZNF716, SOX1, DMRT1, DLX6, ZNF595, ZNF384, SIX2, MEOX1, JUND, NFAT5, ZNF177, NRF1, BRCA1, NEUROG2, ZNF35, MAFG, ZNF33A, PAX7, RAX2, ZNF449, SP3, AHR, NR2C1, NR1D1, ZNF793, ZNF264, HMX1, THAP11, VSX1, ZNF141, ZFP41, ZNF224, CTCF, HOXD9, ZNF662, TAL1, TET1, ZNF182, FOXP2, ZNF205, HBP1, NHLH2, ZNF440, SOX2, ZNF641, DMRT2, VEZF1, ZNF587, SOX14, RXRB, SIX3, USF2, ZNF425, KLF10, ZNF333, SOX7, TFDP1, ZNF394, PLAGL2, MYOD1, NPAS2, ZNF490, MYC, ZNF774, ZNF586, NR2F6, PLAGL1, RBPJ, ISL1, TIGD1, PAX6, ZBTB42, THRB, NKX6-2, FOSL1, FOXN3, SMAD1, ZNF681, HMX3, ZNF548, RHOXF1, ZNF766, FOSB, MNT, ZNF565, BATF, ZNF527, CLOCK, KLF12, ZNF589, FOXO3, PITX1, PATZ1, ESRRB, ZNF445, ZNF614, OTX1, PGR, SPIC, ZNF711, RFX7, ZNF44, ELK1, PPARA, HOXC11, ARGFX, RUNX2, ZNF671, ATF6B, ZNF674, ZNF543, ZNF415, PRDM14, BCL11A, E2F1, RXRG, ZNF875, GABPA, EVX1, POU5F1, ZNF16, ZNF416, ZNF564, RUNX3, ZFHX2, TLX3, XBP1, HOXB5, ZNF250, TFAP4, ATF2, ZNF479, ZNF655, ZNF75D, SNAI2, STAT3, MBD2, ZNF385D, ZNF30, YY2, ZNF486, ARID3A, FOXF1, ZNF561, ONECUT1, MAZ, TFEB, HLF, RHOXF2, ZNF354B, GATA5, ZNF280A, ZSCAN4, ZNF563, BHLHE40, PHF1, USF1, HOXB8, MLXIP, HSFY2, NR2E3, ZNF273, MSGN1, ZKSCAN3, ZNF419, ZNF225, XPA, KLF2, SMARCA5, ZNF423, HNF1A, MBNL2, ZNF768, FOXL1, ZNF77, TP73, ZNF778, TBR1, MNX1, ZNF791, ZNF143, GTF3A, MAX, ARID5B, KLF14, HEY1, IRF1, ZNF582, ZSCAN9, ZNF554, TBX6, ZSCAN31, ZNF41, ZNF354A, ZNF8, FEZF1, ZNF737, ZNF439, CEBPA, ESRRG, MYCN, TBX3, NR4A1, ZNF785, ZNF805, POU2F2, HOXA10, FOXD1, BARX2, ZNF677, PKNOX2, BBX, HESX1, MECOM, RARG, PAX9, PRDM9, REL, PHOX2A, NR3C1, TFEC, ZNF549, ZBTB45, MYNN, TEAD1, IRF3, NR4A3, EOMES, VSX2, ZNF202, SIX6, ATF1, BARHL2, ZNF771, ISX, ZNF550, TFCP2, PURA, HES1, YBX1, FUBP1, HMGA2, ZNF200, TBX20, NEUROD2, ZBTB33, POU1F1, HIC1, TGIF1, SOX10, E2F4, NR1H3, LHX3, ZNF529, HOXD12, ZSCAN23, HOMEZ, ZNF765, MEF2C, CEBPE, MEOX2, TBP, NEUROD1, ZNF707, BMAL1, ELK4, OVOL1, PKNOX1, GMEB2, ZNF257, FOXO1, RXRA, HOXA1, ZNF124, ZNF157, ZBTB7C, ZNF429, TEAD3, ZNF45, ZNF777, MAFF, ZNF281, ZNF525, GMEB1, SOX21, ZFP57, HAND2, ZNF90, GFI1, STAT1, DUXA, ZNF300, ZNF605, RUNX1, HOXB13, SOX13, ZNF296, PRRX1, EN1, ZNF132, ZBTB18, MLX, REST, NR1H4, ZNF433, HSF5, HES6, ZNF530, ZNF436, ZFX, VDR, ZNF540, NFIL3, ZIC3, EHF, ZNF675, MSC, PRDM1, ISL2, EVX2, ZNF189, GLI2, ZNF417, FLI1, THRA, POU2F3, ZNF736, ESR2, HSFY1, RAX, ZNF695, HOXC6, NFIB, TGIF2LX, HINFP, KLF8, BACH2, ZNF649, SOX17, ZKSCAN7, ZNF354C, HOXA9, ZNF169, IRF9, PAX1, ZNF534, E2F5, TP63, TFAP2E, LMX1B, HIF1A, ZFP64, SMAD3, PROX1, SOX30, CREM, SNAI1, NR3C2, KMT2A, NR5A2, CENPB, HOXA5, ZKSCAN2, SRF, CRX, EMX2, SPIB, IKZF3, SMAD5, TCF7L1, E2F3, KLF15, BHLHE23, ZNF322, ZNF615, ZFP14, ZNF135, ZNF12, ZNF101, ZFP28, ZFP69B, ZNF33B, ZNF2, RORB, CUX2, HES2, TCF21, ZNF235, GRHL1, ZNF567, CREB1, SIX4, ERF, ZNF460, ZSCAN29, RORC, CDX2, ZIC5, IRF2, ELF3, NFIC, ZNF704, ZNF891, POU3F4, ZHX1, NKX6-3, POU4F3, SOX11, ATF4, ZFP42, ZNF343, THAP1, PAX5, ZNF441, ZNF787, ZNF783, ZNF611, HOXD10, ELF4, MEF2B, SKOR2, ALX3, ZNF594, TBX5, CDX1, HAND1, HOXC12, ZNF324B, STAT5A, HES7, ZBTB7A, ZNF558, TBX19, HMBOX1, TLX1, ZNF502, PPARD, ZIM3, HOXB3, ONECUT3, HSF4, ZNF79, AR, ATF7, BARHL1, ATOH1, IRX3, ZNF430, MEF2D, ZNF18, HNF4G, ZNF3, LHX1, PRRX2, ZNF528, SMAD2, ZNF770, ZNF621, SCRT1, ZNF320, MESP1, ARID3B, MIXL1, TCF3, ETV1, FOXA1, LYL1, SMAD4, ZNF7, SHOX2, GLI1, NR2C2, ZNF496, ALX1, TWIST1, POU4F2, SMARCA1, ZNF180, ETV4, ASCL1, ZNF574, ZNF823, NKX2-3, IRF8, ETS1, ZNF879, SP8, NKX2-8, ZNF140, KLF3, STAT5B, NFATC4, OLIG1, ZNF334, TGIF2, ZNF513, POU3F2, VAX2, GLI3, MYOG, MEF2A, ZNF24, CXXC1, ONECUT2, HNF1B, IRF7, NR4A2, HOXA2, ZNF714, ASCL2, SCRT2, ZNF184, ZNF749, BHLHE41, DBP, ZSCAN5A, ELK3, POU6F2, SP1, CREB5, ZNF350, ZBTB48, ZNF212, FOXF2, ZBTB7B, ZNF317, ZBTB37, HOXD1, NR2F1, OSR2, ZNF197, ZNF23, ATF3, DMRTA2, HMGA1, FOXD2, ZNF285, TEAD4, SOX3, LMX1A, ETV3, CDX4, ARNT2, ZNF254, SOX4, ZBTB4, ZNF136, ZNF846, LHX5, MXI1, TCFL5, NOBOX, ZNF782, CREB3L4, POU3F1, MESP2, E2F2, GATA1, NFATC3, ZBTB43, ZNF790, PBX1, ZSCAN22, TFAP2A, DMBX1, ZNF214, FOXI1, PBX3, SOX18, STAT4, ZNF552, ZNF37A, ZNF341, EBF1, ZNF626, OLIG2, DNMT1, MYBL1, SRY, DMRTA1, INSM1, HOXC8, PBX4, TBX21, ZNF487, ZNF267, TP53, ZKSCAN1, NR1I3, GATA6, ZSCAN30, LHX2, KLF17, ZIC1, ZNF181, NKX3-2, ZNF789, RELA, KLF1, ZNF484, HOXA6, ZNF684, CEBPZ, HOXA11, ZNF85, DUX4, ZNF571, GSX2, MEIS3, GFI1B, NFE2L2, ZIK1, BHLHE22, ZNF121, HOXB7, KLF6, TGIF2LY, TWIST2, ZNF669, FOXO4, ZNF616, SOX12, ZBTB49, ZNF786, KLF16, HOXA4, FOXK1, ZNF585A, TFAP2D, MEIS1, LHX8, GCM2, MAF, ZNF219, GCM1, ZKSCAN5, MSANTD3, ZNF566, HOXC9, LCORL, RFX2, FOXP3, PROP1, ELF2, ZIC2, RORA, UNCX, ZNF880, UBP1, GLIS2, CPEB1, BHLHA15, ZNF562, HOXD8, CDC5L, ZNF398, ZNF442, FOXE1, ZNF302, MYBL2, CREB3, MLXIPL, STAT6, KDM2B, DPF1, ZNF100, STAT2, ANHX, ZBTB6, NKX2-5, ZNF485, MYRF, GLIS3, FOXP1, CEBPG, NFYC, ELF1, ZNF680, ZNF335, ZNF304, HDX, LIN28B, E2F8, ZBTB22, LBX2, GATA2, NRL, MECP2, ZNF93, DRGX, ZNF653, ZNF784, HOXB4, ERG, BARX1, ZNF701, ZNF652, RFX1, E2F6, OLIG3, IKZF1, IRX1, ZFHX3, ZNF81, JUNB, ZSCAN1, ZNF480, ZNF274, RELB, GSC, E2F7, ZNF17, MEIS2, SIX1, GLI4, HOXB9, NHLH1, MGA, ZNF596, ZNF443, GBX2, ZNF468, FOXO6, FOXQ1, ZNF382, FOXA3, NFE2, HSF1, ZNF174, NFIA, ZNF248, ZNF584, NR5A1, GLIS1, FOXC1, ZNF792, ARX, ZNF557, ZNF266, ZNF76, PPARG, BATF3, ZNF610, CUX1, ZBED1, ZNF821, KLF4, SOX6, ZBTB20, CEBPD, MTF2, NKX3-1, TBX18, MTF1, ZNF418, IRX2, PRDM4, ELF5, POU3F3, JUN, POU6F1, NR1H2, EGR2, SREBF2, ZNF25, ETV5, RFX3, EN2, NR2E1, ALX4, ZNF396, HOXD11, ZNF223, ZNF22, ZBTB2, GATA4, ZNF114, HOXD3, POU2F1, NFYB, FOXH1, PITX2, RFX4, ZNF483, HOXC4, ZNF501, HOXC13, ZNF660, PITX3, ZNF597, GBX1, ZSCAN16, ZBTB14, ESX1, FOXR1, FOXG1, NKX2-2, POU5F1B, FOXA2, PAX2, ZNF730, RFX5, ZNF211, EGR1, ZFP1, ZBTB12, ESR1, FERD3L, HMX2, TBX1, SREBF1, NFATC1, TFAP2C, HNF4A, LIN54, SPZ1, NOTO, ZNF682, ZNF154, MSX2, DLX1, TCF12, HIVEP1, DLX3, EPAS1, SP9, SOX9, SOX15, NKX2-1, KLF13, GSC2, MITF, ID2, ZNF799, CBFB, KLF7, ZBTB44, SKOR1, ZNF692, KLF9, ZNF222, YY1, ZNF75A, ZNF260, PBX2, ZNF410, NEUROG1, DMRT3, ZNF627, BCL6B, FOXB1, CREB3L2, ZNF444, PTF1A, FEV, ZNF580, DLX2, SNAI3, ZNF133, ZNF613, ZNF780A, HIC2, DDIT3, FOXM1, IRF5, RREB1, NR0B1, SP4, GATA3, PDX1, FOSL2, TAF1, ETS2, PAX3, TLX2, NR1I2, ZNF175, OVOL2, ZZZ3, HLTF, ZNF708, ATF6, IRF6, MSX1, ZIM2, ZNF32, EGR4, CEBPB, FOXR2, ZNF84, SOX5, PLAG1, ZNF816, SOX8, ZNF19, MAFK, RARA, TEF, ZSCAN5C, SHOX, E4F1, LHX6, ZNF570, ZBTB32, ETV6, ZNF667, SALL4, NFYA, SP2
Column: 13059_2020_1996_MOESM6_ESM.xlsx-Motif_annotation-gene
Caption: such as length and GC content and respective TFs are provided in Additional file **6**  Additional file 6. Annotation of TFs and motifs

Paper: PMC7212583
